Paper: PMC6057490 (part 2 of 2)
Gene lists read by software from the paper's tables and supplementary files (Rummagene). Names were converted to human gene symbols, whatever the organism studied; row order is not kept.

Column: mmc4.xlsx-Table_S3-Unnamed_15
Caption: ratios calculated for at least 10 of the 20 time points (n = 4,460) (**Table S3**)  Table S3. Cell-Cycle-Dependent Phosphorylation Levels Quantification after Imputation and Smoothing, Related to Figures 1 and 2Relative site phosphorylation during the cell-cycle experiment after imputation to replace missing values and smoothing (n = 4,460 phosphosites). Relative phosphorylation levels at 20 time points after release from G2 arrest are listed in columns X–AQ (imputed) and AS–BL (imputed and smoothed), each headed with the respective time after release. Quantifications are only those from singly phosphorylated peptide for phosphosites with a localisation probability >0.9. Only phosphosites with >9/20 values were included and processed for imputation. See Experimental Procedures for details of imputation and smoothing. See Figures 1C and S1A for experimental design and details
Genes (560): AADAT, AAR2, AASDH, AASS, AATF, ABCF1, ABCF2, ABT1, ACLY, ACP1, ADRM1, AIMP1, ALDH4A1, ALYREF, ANAPC1, ANKZF1, ANLN, AP2M1, AP3D1, ARFGAP1, ARIH1, ARMC8, ASCC2, ASH2L, ASL, ASMTL, ASNS, ASNSD1, ASPSCR1, ASS1, ATAD5, ATG13, ATIC, ATP13A1, ATP6V1D, BDP1, BLTP2, BMS1, BOP1, BRAP, BRD8, BRF1, BSDC1, BTAF1, BYSL, CAD, CAT, CCS, CCT3, CCT7, CD2BP2, CDC123, CDC20, CDC26, CDC37, CDC40, CDC45, CDC6, CDC7, CDK7, CDK9, CEBPZ, CFDP1, CHMP3, CHTF18, CKAP5, CLINT1, CLNS1A, CLSPN, CNNM4, CNOT1, CNOT2, CNOT3, CNOT4, CNTRL, COG3, COPA, CPSF1, CRISPLD2, CSTF3, CTDNEP1, CTDP1, CTNNBL1, CTR9, CTSA, CWC15, CWC22, CWF19L1, CXXC1, CYB5R4, CYP51A1, DAPP1, DARS1, DBNL, DBR1, DCAF7, DCP2, DDX10, DDX23, DDX24, DDX31, DDX46, DDX54, DDX6, DEPDC5, DGAT1, DHX29, DHX8, DIAPH1, DIS3L2, DNAJC1, DNAJC2, DNAJC21, DNMBP, DPY30, DRAP1, DXO, DYNC1H1, EBNA1BP2, EDC3, EDC4, EDF1, EEF2, EIF2B2, EIF2B3, EIF2B4, EIF2B5, EIF2S1, EIF2S2, EIF3A, EIF3B, EIF3E, EIF3G, EIF3H, EIF3J, EIF4A2, EIF4B, EIF4G2, EIF5, EIF5B, EIF6, ELL, ELOF1, ELP4, EMG1, EPRS1, ERCC1, ERGIC2, ERH, ERMP1, ESF1, ESS2, EXO1, EXOC1, EXOC2, EXOC4, EXOC7, EXOC8, FEN1, FLCN, G3BP1, GATA6, GBF1, GCH1, GCN1, GCSH, GEMIN2, GET3, GMPPA, GNL2, GPATCH4, GPCPD1, GPI, GPN1, GRHPR, GRTP1, GRWD1, GTF2E1, GTF2F1, GTF2F2, GTF3C1, GTPBP4, GUK1, HDLBP, HID1, HIRA, HLTF, HMGCR, HSPA14, HSPA9, HSPBP1, HSPD1, HTATSF1, HUWE1, IARS1, IBTK, IK, INCENP, INO80, INO80B, INPP5J, IPO13, IPO4, IPPK, IST1, IVL, IWS1, JAZF1, KARS1, KAT5, KIF11, KIF22, KIFC1, KMT2E, KNL1, KNOP1, KPNB1, KRI1, LARS1, LEMD2, LIG1, LMBRD2, LRRC57, LTV1, LYAR, MAP3K4, MAPK7, MAPKAP1, MCM10, MCM2, MCM4, MDN1, MED11, MED4, METAP1, METAP2, MFAP1, MGLL, MIS12, MIX23, MNAT1, MON2, MOSPD2, MPHOSPH10, MPHOSPH6, MRGBP, MRPL1, MSH6, MTHFR, MTOR, MTREX, MTRR, NACA, NADK, NAF1, NBN, NCAPG, NCAPH, NCOR1, NDC1, NDC80, NEK10, NFX1, NGDN, NIFK, NIPBL, NOC3L, NOL10, NOL12, NOL8, NOLC1, NOP14, NOP2, NOP58, NOP9, NSF, NUCLEOLIN, NUDC, NUF2, NUP153, NUP155, NUP214, NUP35, NUP50, NUP54, NUP93, NUP98, NVL, ORC1, ORC3, ORC4, OSBPL3, PA2G4, PAF1, PAM16, PAN2, PAN3, PAQR3, PASK, PAXIP1, PBRM1, PCNT, PDCD11, PDCD2, PDE12, PDPK1, PELP1, PES1, PGM3, PHF12, PHF3, PHGDH, PI4KB, PIF1, PIK3R4, PIKFYVE, PIN1, PINX1, PISD, PNN, POLA1, POLD3, POLR1G, POLR2A, POLR3E, POMT1, POMT2, PPAT, PPHLN1, PPIL4, PPM1G, PPM1L, PPP1R10, PPP1R16A, PPWD1, PRC1, PRDX2, PRMT3, PRP4K, PRPF18, PRPF3, PRPF31, PRPF6, PSMA1, PSMC2, PSMD1, PSMD14, PSMD2, PTRH2, PUM3, PUS1, PUS7L, PWP2, RABEPK, RABGEF1, RAD1, RAD52, RANGAP1, RARS2, RB1CC1, RBBP5, RBM19, RBM25, RBM28, RBM34, RBM8A, RBMX2, RCC1, RECQL4, RFC1, RGP1, RIC1, RICTOR, RIDA, RIF1, RIOK2, RMI1, RMND1, RNF8, RPL10A, RPL12, RPL13, RPL15, RPL17, RPL21, RPL22, RPL24, RPL27, RPL32, RPL34, RPL35, RPL37, RPL4, RPL5, RPL7, RPL7A, RPL8, RPL9, RPLP1, RPLP2, RPS10, RPS12, RPS13, RPS15, RPS15A, RPS23, RPS26, RPS29, RPS3, RPS3A, RPS5, RPS7, RPS8, RPS9, RPSA, RPTOR, RRP12, RRP15, RSL1D1, RTF1, RUVBL2, SAMD4B, SART1, SBDS, SCAF8, SCFD1, SCYL1, SCYL2, SEC62, SENP8, SETD2, SETX, SF1, SF3A1, SF3A3, SF3B1, SFR1, SGF29, SGO1, SH3GL1, SH3YL1, SIN3A, SIRT1, SKIC2, SKP1, SLC12A9, SLC35C1, SLC35E1, SLC66A1, SLMAP, SMARCAD1, SMC4, SMNDC1, SND1, SNRNP27, SNRPD2, SNX1, SNX8, SOD1, SPTY2D1, SRFBP1, SRM, SRP72, SRRM1, SRRT, SRSF2, SRXN1, SSB, SUPT16H, SUPT5H, SUPT6H, SUPT7L, SURF6, SYVN1, TADA3, TAF10, TAF11, TAF12, TAF2, TAF4, TAF5, TAPT1, TBC1D13, TCF25, TERF2IP, TEX2, THNSL1, THOC1, THOC2, TIMELESS, TMEM201, TMF1, TP53BP1, TPI1, TPR, TRAPPC8, TRAPPC9, TREH, TRIP4, TRMT1, TRMT10A, TRNAU1AP, TRRAP, TRUB1, TSC1, TSG101, TSR1, TTC17, TTK, TUBGCP2, TYW1, U2SURP, UBA2, UBA5, UBAC2, UBE3B, UBE4B, UBN1, UBR7, UBTF, UBXN7, UGP2, UPF1, UQCRB, UQCRH, URI1, USP45, USP5, USP6NL, USP8, UTP18, UTP3, UTP6, VAMP4, VPS35, VPS39, VPS53, VPS54, VTA1, WARS1, WDR24, WDR3, WDR4, WDR43, WDR44, WDR48, WDR59, WRNIP1, XPA, XRCC4, XRN1, YIPF6, ZC3H3, ZCCHC7, ZFC3H1, ZNF598, ZNF622, ZNFX1, ZNHIT6, ZNRD2

Column: mmc5.xlsx-Table_S4-Unnamed_16
Caption: 1-NmPP1 dose-response phosphoproteome (experiment ID: CCC7380 [part of the CCC6879 CCC7380 upload], see also **Table S4**)  Table S4. Phosphorylation Levels Quantification at Different 1-NmPP1 Concentrations, Related to Figure 3Relative site phosphorylation during the Cdc2 inhibitor (1-NmPP1) dose-response experiment (n = 9,025 phosphosites). Relative phosphorylation levels after arrested cells were released into 12 different 1-NmPP1 concentrations are listed in columns U–AF, each headed with the respective 1-NmPP1 concentration. Quantifications from only singly phosphorylated peptides are also listed in columns AH–AS. See Figure S1D for experimental design and details
Genes (693): AADAT, AAR2, AASDH, AASS, AATF, ABCF1, ABCF2, ABT1, ACD, ACLY, ACP1, ADI1, ADRM1, AHSA1, AIMP1, ALDH4A1, ALYREF, ANAPC1, ANAPC5, ANKZF1, ANLN, AP2M1, AP3D1, APEX2, ARFGAP1, ARMC8, ASCC2, ASH2L, ASL, ASMTL, ASNS, ASPSCR1, ATAD5, ATG12, ATG13, ATG3, ATIC, ATP13A1, ATP6V1D, BAG1, BDP1, BIN3, BLTP2, BMS1, BOP1, BRAP, BRD8, BRF1, BSDC1, BTAF1, BYSL, C9orf78, CAD, CAT, CCDC124, CCDC82, CCS, CCT3, CD2BP2, CDC123, CDC20, CDC26, CDC37, CDC40, CDC45, CDC5L, CDC6, CDC7, CDCA8, CDK7, CDK9, CEBPZ, CFDP1, CHAF1B, CHEK1, CHMP1B, CHMP3, CHTF18, CKAP5, CLINT1, CLNS1A, CLSPN, CNNM4, CNOT1, CNOT2, CNOT3, CNOT4, CNTRL, COG3, COPA, COPB1, COQ3, CPOX, CPSF1, CPSF2, CRISPLD2, CSTF3, CTDNEP1, CTDP1, CTNNBL1, CTR9, CTSA, CWC15, CWC22, CWC25, CWF19L1, CXXC1, CYB5R4, CYB5R5, CYP51A1, DAPP1, DARS1, DBNL, DBR1, DCAF7, DCLRE1A, DCP2, DDX10, DDX23, DDX24, DDX31, DDX46, DDX51, DDX54, DDX55, DEPDC5, DGAT1, DHX16, DHX29, DHX8, DIAPH1, DIS3L2, DKC1, DLAT, DMAP1, DNA2, DNAJC1, DNAJC2, DNAJC21, DNMBP, DPH5, DPH7, DPY30, DRAP1, DRG1, DUS3L, DUT, DXO, DYNC1H1, EBNA1BP2, ECD, EDC3, EDC4, EDF1, EEF2, EIF1AD, EIF2A, EIF2B2, EIF2B3, EIF2B4, EIF2B5, EIF2S1, EIF2S2, EIF3A, EIF3B, EIF3E, EIF3G, EIF3H, EIF3J, EIF4A2, EIF4B, EIF4G2, EIF5, EIF5B, EIF6, ELL, ELOF1, ELP4, EMC4, EMG1, ERCC1, ERCC5, ERGIC2, ERH, ERMP1, ESF1, ESS2, EXO1, EXOC1, EXOC2, EXOC4, EXOC7, EXOC8, EXOSC10, FA2H, FEN1, FIP1L1, FLCN, G3BP1, GATA6, GBF1, GCH1, GCN1, GCSH, GEMIN2, GID8, GLMN, GLUL, GNL2, GOSR2, GPATCH4, GPCPD1, GPI, GPN1, GRTP1, GRWD1, GTF2E1, GTF2F1, GTF2F2, GTF3C1, GTF3C2, GTPBP4, GUK1, HASPIN, HDLBP, HID1, HIRA, HJURP, HLTF, HMBS, HMGCR, HSD17B7, HSPA14, HSPA9, HSPBP1, HSPD1, HSPE1, HTATSF1, HUWE1, IFRD1, IGBP1, IK, INCENP, INO80, INO80B, INPP5J, IPO13, IPO4, IPPK, IST1, ISY1, IVL, IWS1, JAZF1, KAT5, KIF11, KIF22, KIFC1, KMT2E, KNL1, KNOP1, KRI1, KRR1, LARS1, LARS2, LEMD2, LEMD3, LEO1, LIG1, LMBRD2, LRRC57, LSM7, LTV1, LYAR, MAP3K4, MAPK7, MAPKAP1, MCM10, MCM2, MCM4, MCM6, MCM7, MDN1, MECR, MED10, MED11, MED31, MED4, MED7, METAP1, METAP2, MFAP1, MGLL, MIOS, MIS18A, MNAT1, MON2, MOSPD2, MPHOSPH10, MPHOSPH6, MRGBP, MRI1, MRPL11, MRPL16, MRPL46, MSH6, MTHFR, MTOR, MTREX, MTRR, MYBBP1A, NACA, NADK, NAF1, NASP, NBN, NCAPG, NCAPH, NCBP3, NCDN, NCOR1, NDC1, NEK10, NFX1, NGDN, NIFK, NIPBL, NOC3L, NOL10, NOL12, NOL6, NOL8, NOL9, NOLC1, NOP14, NOP2, NOP53, NOP58, NOP9, NPLOC4, NSF, NSRP1, NUCLEOLIN, NUDC, NUF2, NUP153, NUP155, NUP214, NUP35, NUP50, NUP54, NUP58, NUP85, NUP93, NUP98, NVL, OCRL, ORC1, ORC2, ORC3, ORC4, OSBPL3, PAF1, PAM16, PAN2, PAN3, PAQR3, PARN, PASK, PAXIP1, PBRM1, PCNA, PCNT, PDCD11, PDCD2, PDE12, PDPK1, PELP1, PES1, PEX14, PEX16, PGM3, PHF12, PHF3, PHGDH, PI4KA, PI4KB, PIF1, PIK3R4, PIKFYVE, PIN1, PINX1, PISD, PLRG1, PM20D1, PNN, POLA1, POLD1, POLD3, POLH, POLR1A, POLR1C, POLR1G, POLR2A, POLR3D, POLR3E, POMT1, POMT2, PPAN, PPAT, PPHLN1, PPIL2, PPIL4, PPM1G, PPM1L, PPP1R10, PPP1R16A, PPWD1, PRC1, PRCC, PRDX2, PRMT3, PRP4K, PRPF18, PRPF3, PRPF31, PRPF6, PSMA1, PSMA2, PSMA3, PSMA4, PSMA5, PSMA6, PSMD1, PSMD11, PSMD12, PSMD14, PSMD2, PSMD6, PSMD7, PTDSS2, PTRH2, PUM3, PUS1, PUS7L, PWP2, QTRT2, RABEPK, RABGEF1, RAD1, RAD52, RANGAP1, RARS2, RB1CC1, RBBP5, RBM19, RBM22, RBM25, RBM28, RBM34, RBM42, RBM8A, RBMX2, RCC1, RECQL4, REXO2, RFC1, RGP1, RIC1, RIDA, RIF1, RIOK2, RMI1, RMND1, RNF126, RNF8, RNGTT, RPA1, RPAP1, RPL10A, RPL12, RPL13, RPL15, RPL17, RPL18, RPL21, RPL22, RPL23A, RPL28, RPL32, RPL35, RPL37, RPL4, RPL5, RPL7, RPL7A, RPL8, RPL9, RPLP1, RPLP2, RPS10, RPS12, RPS13, RPS15, RPS15A, RPS18, RPS19, RPS21, RPS23, RPS29, RPS3, RPS3A, RPS6, RPS7, RPS8, RPS9, RPSA, RPTOR, RRM1, RRP12, RRP15, RTF1, RUVBL2, SAMD4B, SAP18, SAP30BP, SBDS, SCAF8, SCFD1, SCYL1, SCYL2, SEC62, SENP8, SETD2, SETX, SF1, SF3A1, SF3A3, SF3B1, SFR1, SGF29, SGO1, SH3GL1, SH3YL1, SIN3A, SIRT1, SKIC2, SKP1, SLC12A9, SLC30A1, SLC35C1, SLC35E1, SLC66A1, SLMAP, SLX9, SMARCAD1, SMC4, SMC6, SMNDC1, SND1, SNRNP200, SNRNP27, SNRPA1, SNRPD2, SNW1, SNX1, SNX8, SOD1, SPTY2D1, SREBF1, SRFBP1, SRM, SRP72, SRRM1, SRRT, SRSF2, SRXN1, SSB, STIP1, STX16, STX8, SUPT16H, SUPT5H, SUPT6H, SUPT7L, SURF4, SURF6, SYF2, SYNE4, SYVN1, TADA3, TAF10, TAF11, TAF12, TAF2, TAF4, TAF5, TALDO1, TBC1D13, TCF25, TERF2IP, TEX2, THNSL1, THOC1, THOC2, TIMELESS, TMEM201, TMF1, TOPBP1, TP53BP1, TPI1, TPR, TRAPPC8, TRAPPC9, TREH, TRIP12, TRIP4, TRMT1, TRMT10A, TRNAU1AP, TRRAP, TRUB1, TSC1, TSG101, TSNAX, TSR1, TSR2, TTC17, TTC4, TTF1, TTK, TUBGCP2, TYW1, U2SURP, UBA2, UBA5, UBAC2, UBE3B, UBE4B, UBN1, UBR7, UBTF, UBXN7, UGP2, UPF1, UQCRH, URI1, USO1, USP10, USP45, USP5, USP6NL, USP8, UTP18, UTP25, UTP3, UTP6, VAMP4, VPS35, VPS39, VPS51, VPS53, VPS54, VTA1, WARS1, WBP4, WDR24, WDR3, WDR4, WDR43, WDR44, WDR48, WDR59, WDR70, WDR75, WRNIP1, WSCD1, XPA, XRCC4, XRN1, XRN2, YIPF6, YJU2, ZC3H14, ZC3H3, ZCCHC7, ZFC3H1, ZNF598, ZNF622, ZNFX1, ZNHIT6, ZNRD2, ZNRF2

Column: mmc3.xlsx-Table_S2-Unnamed_16
Caption: subsequent analysis to 7,298 sites (on 1,578 different proteins) with a localization probability >0.9 (**Table S2**)  Table S2. Cell-Cycle-Dependent Phosphorylation Levels Quantification, Related to Figures 1 and 2Relative site phosphorylation during the cell-cycle experiment (n = 10,095 phosphosites). Relative phosphorylation levels at 20 time points after release from G2 arrest are listed in columns U–AN, each headed with the respective time after release. Quantifications from only singly phosphorylated peptides are also listed in columns AP–BI. See Figures 1C and S1A for experimental design and details
Genes (671): AADAT, AAR2, AASDH, AASS, AATF, ABCF1, ABCF2, ABT1, ACD, ACLY, ACP1, ADI1, ADRM1, AIMP1, ALDH4A1, ALYREF, ANAPC1, ANKZF1, ANLN, AP2M1, AP3D1, ARFGAP1, ARIH1, ARMC8, ASCC2, ASH2L, ASL, ASMTL, ASNS, ASNSD1, ASPSCR1, ASS1, ATAD5, ATG13, ATG3, ATIC, ATP13A1, ATP6V1D, BDP1, BIN3, BLTP2, BMS1, BOP1, BRAP, BRD8, BRF1, BSDC1, BTAF1, BYSL, C9orf78, CAD, CAT, CCDC124, CCS, CCT3, CCT7, CD2BP2, CDC123, CDC20, CDC26, CDC37, CDC40, CDC45, CDC5L, CDC6, CDC7, CDK7, CDK9, CEBPZ, CFDP1, CHAF1B, CHMP3, CHTF18, CKAP5, CLINT1, CLNS1A, CLSPN, CNNM4, CNOT1, CNOT2, CNOT3, CNOT4, CNTRL, COG3, COPA, COQ3, CPSF1, CRISPLD2, CSTF3, CTDNEP1, CTDP1, CTNNBL1, CTR9, CTSA, CWC15, CWC22, CWF19L1, CXXC1, CYB5R4, CYP51A1, DAPP1, DARS1, DBNL, DBR1, DCAF7, DCP2, DDX10, DDX23, DDX24, DDX31, DDX46, DDX54, DDX6, DEPDC5, DGAT1, DHX16, DHX29, DHX8, DIAPH1, DIS3L2, DKC1, DLD, DMAP1, DNAJC1, DNAJC2, DNAJC21, DNMBP, DPY30, DRAP1, DRG1, DSN1, DXO, DYNC1H1, EBNA1BP2, EDC3, EDC4, EDF1, EEF2, EIF2B2, EIF2B3, EIF2B4, EIF2B5, EIF2S1, EIF2S2, EIF3A, EIF3B, EIF3E, EIF3G, EIF3H, EIF3J, EIF4A2, EIF4B, EIF4G2, EIF5, EIF5B, EIF6, ELL, ELOF1, ELP4, EME1, EMG1, EPRS1, ERCC1, ERCC5, ERGIC2, ERH, ERMP1, ESF1, ESPL1, ESS2, EXO1, EXOC1, EXOC2, EXOC4, EXOC7, EXOC8, FARSB, FBL, FEN1, FIP1L1, FLCN, G3BP1, GATA6, GBF1, GCH1, GCN1, GCSH, GDA, GEMIN2, GET3, GID8, GLUL, GMPPA, GNL2, GPATCH4, GPCPD1, GPI, GPKOW, GPN1, GRHPR, GRTP1, GRWD1, GTF2E1, GTF2F1, GTF2F2, GTF3C1, GTF3C5, GTPBP4, GUK1, HDLBP, HID1, HIRA, HLTF, HMBS, HMGCR, HSD17B7, HSPA14, HSPA9, HSPBP1, HSPD1, HTATSF1, HUWE1, IARS1, IBTK, IFRD1, IGBP1, IK, IMPACT, INCENP, INO80, INO80B, INPP5J, IPO13, IPO4, IPPK, IST1, IVL, IWS1, JAZF1, KARS1, KAT5, KDM1B, KIF11, KIF22, KIFC1, KMT2E, KNL1, KNOP1, KPNB1, KRI1, KRR1, LARS1, LEMD2, LEMD3, LENG8, LEO1, LIG1, LMBRD2, LRRC57, LTV1, LYAR, MAP3K4, MAPK7, MAPKAP1, MCM10, MCM2, MCM4, MDN1, MED11, MED4, METAP1, METAP2, METTL18, MFAP1, MGLL, MIS12, MIS18A, MIX23, MNAT1, MON2, MOSPD2, MPHOSPH10, MPHOSPH6, MRGBP, MRPL1, MSH6, MTHFD1, MTHFR, MTOR, MTREX, MTRR, MYBBP1A, NACA, NADK, NAF1, NBN, NCAPG, NCAPH, NCOR1, NDC1, NDC80, NEK10, NFX1, NGDN, NIFK, NIPBL, NOB1, NOC3L, NOL10, NOL12, NOL6, NOL8, NOLC1, NOP14, NOP2, NOP53, NOP56, NOP58, NOP9, NPLOC4, NSF, NUCLEOLIN, NUDC, NUF2, NUP153, NUP155, NUP214, NUP35, NUP50, NUP54, NUP58, NUP85, NUP93, NUP98, NVL, OCRL, ORC1, ORC2, ORC3, ORC4, OSBPL3, OSGEPL1, PA2G4, PAF1, PAM16, PAN2, PAN3, PAQR3, PASK, PAXIP1, PBRM1, PCNT, PDCD11, PDCD2, PDE12, PDPK1, PELP1, PES1, PEX14, PGM3, PHF12, PHF3, PHGDH, PI4KA, PI4KB, PIF1, PIGA, PIK3R4, PIKFYVE, PIN1, PINX1, PISD, PITHD1, PNKP, PNN, POLA1, POLD1, POLD3, POLH, POLR1A, POLR1C, POLR1G, POLR2A, POLR2F, POLR3C, POLR3E, POMT1, POMT2, PPAN, PPAT, PPHLN1, PPIL2, PPIL4, PPM1G, PPM1L, PPP1R10, PPP1R16A, PPWD1, PRC1, PRDX2, PRDX5, PRMT3, PRP4K, PRPF18, PRPF3, PRPF31, PRPF6, PRPF8, PSMA1, PSMA2, PSMA5, PSMA6, PSMC2, PSMC6, PSMD1, PSMD14, PSMD2, PTRH2, PUM3, PUS1, PUS7L, PWP1, PWP2, QTRT2, RABEPK, RABGEF1, RAD1, RAD52, RANGAP1, RARS2, RB1CC1, RBBP5, RBM19, RBM25, RBM28, RBM34, RBM8A, RBMX2, RCC1, RECQL4, RFC1, RGP1, RIC1, RICTOR, RIDA, RIF1, RINT1, RIOK2, RMI1, RMND1, RNF8, RPL10A, RPL12, RPL13, RPL15, RPL17, RPL18, RPL21, RPL22, RPL23A, RPL24, RPL27, RPL28, RPL32, RPL34, RPL35, RPL37, RPL4, RPL5, RPL7, RPL7A, RPL8, RPL9, RPLP0, RPLP1, RPLP2, RPS10, RPS12, RPS13, RPS14, RPS15, RPS15A, RPS21, RPS23, RPS26, RPS29, RPS3, RPS3A, RPS5, RPS7, RPS8, RPS9, RPSA, RPTOR, RRP12, RRP15, RSL1D1, RTF1, RUVBL2, SAMD4B, SAP18, SAP30BP, SART1, SBDS, SCAF8, SCFD1, SCYL1, SCYL2, SEC62, SENP8, SETD2, SETX, SF1, SF3A1, SF3A3, SF3B1, SFR1, SGF29, SGO1, SH3GL1, SH3YL1, SIN3A, SIRT1, SKIC2, SKIC3, SKP1, SLC12A9, SLC2A13, SLC33A1, SLC35C1, SLC35E1, SLC66A1, SLMAP, SLX9, SMARCAD1, SMC4, SMC5, SMC6, SMNDC1, SND1, SNRNP200, SNRNP27, SNRNP35, SNRPD2, SNW1, SNX1, SNX8, SOD1, SPTY2D1, SREBF1, SRFBP1, SRM, SRP72, SRPRA, SRRM1, SRRM2, SRRT, SRSF2, SRXN1, SSB, STIP1, STX8, SUPT16H, SUPT5H, SUPT6H, SUPT7L, SURF4, SURF6, SYNE4, SYVN1, TADA3, TAF10, TAF11, TAF12, TAF2, TAF4, TAF5, TAPT1, TBC1D13, TCF25, TERF2IP, TEX2, THNSL1, THOC1, THOC2, TIMELESS, TMEM201, TMF1, TOPBP1, TP53BP1, TPI1, TPR, TRAPPC10, TRAPPC8, TRAPPC9, TREH, TRIP12, TRIP4, TRMT1, TRMT10A, TRMT6, TRNAU1AP, TRRAP, TRUB1, TSC1, TSG101, TSNAX, TSR1, TSR2, TTC17, TTI1, TTK, TUBGCP2, TYW1, U2SURP, UBA2, UBA5, UBAC2, UBE3B, UBE4B, UBN1, UBR7, UBTF, UBXN7, UGP2, UPF1, UQCRB, UQCRH, URI1, USP10, USP45, USP5, USP6NL, USP8, UTP18, UTP25, UTP3, UTP6, VAMP4, VPS11, VPS35, VPS39, VPS51, VPS53, VPS54, VTA1, WARS1, WDR24, WDR3, WDR4, WDR43, WDR44, WDR48, WDR59, WDR70, WRNIP1, WSCD1, XPA, XRCC4, XRN1, XRN2, YIPF6, ZC3H3, ZCCHC7, ZFC3H1, ZNF598, ZNF622, ZNFX1, ZNHIT6, ZNRD2, ZNRF2
